Source: Rummagene, which extracts columns of genes from supplementary tables. Genes are given as human symbols even where the study used another organism, and not in the table's order.

Genes (44): CRADD CAV1 DPYD ID1 HOXA10 GATA3 EPHA7 CRLF2 CHN1 GBP2 NONO ANKRD28 IRAG2 ZNF703 FBXW7 SOD2 AHR TUSC3 IRF4 BCL6 TAFA5 MYBL1 ARHGEF12 SOCS2 MBNL1 TCL1A TERF2 HOXA9 HES1 MSN ADM CDK2 THBS1 NFE2L2 LCK EZH2 NR4A3 IL1B BACH2 EPOR ABL1 CCND2 IL2RA ARAF
Column: BLOODA_ADV-2022-009179-mmc2.xlsx-Table_S2-Unnamed_1
Caption: Supplemental Tables

Genes (123): CRLF2 PAX5 SORBS2 PEG3 ATP8A2 IL2RA DACH1 FZD8 VCAM1 MAP2 HECW1 COL6A3 FLT3 TCL1A ELOVL2 RASAL1 GLI3 AR PRKCG PDGFA KLF4 CSF3R SPRY4 KANK1 DTX1 PTPRK ZBTB16 PROM1 FGF9 HGF ACVR1C ACKR3 DUSP26 COL3A1 GSTT1 PAX8 ALDH1A1 CAV1 NR4A3 CHL1 CDH11 EPHA7 DOCK1 NOTCH3 FLT4 THBS1 ZFPM2 ID3 IGFBP2 IRF4 SLC34A2 FLT1 HOXA10 BACH2 ITGA8 DCN DLL1 PTCH1 HES1 CDKN2A TCF3 DCLK2 EDNRB WDFY3 SOCS2 ENPP2 CEBPB WNT16 SYK TP63 IKZF3 EGF CYP1B1 MN1 DAB2IP EDIL3 EBF1 ROBO1 LAMA5 HOXA9 CAMK2B AKAP12 MECOM EPHA2 ID4 IKZF1 NTRK1 TPO COL9A3 FGF6 CEBPA DGKI EPHA3 PTGS2 PBX1 WT1 CCND2 FBN2 TACC2 SPP1 EGR3 LHFPL6 FZD6 FGFR1 SOX11 CEBPE LGR5 GATA3 BCL6 NGFR PLCB4 SLC45A3 LIFR PCLO ATRNL1 TEAD4 EGR1 TUSC3 HOXA3 XKR3 IGFBP3 AFDN TAFA5
Column: BLOODA_ADV-2022-009179-mmc2.xlsx-Table_S2-Unnamed_2
Caption: Supplemental Tables

Genes (141): REEP3 KLF4 IRAG2 GSK3B CSF3R TP73 FBXW7 INPP5A MEF2C PTPRK MSI2 FLT3 WDFY3 ATRNL1 PSD3 CDC14B SOCS2 SRGAP3 ETV6 NR4A3 SMAD6 SOCS3 PIM1 BCL7A DLL1 ZNF703 RARA MAML2 NOS3 EZR CD58 PCLO TSHR GLI3 DCLK2 EPOR IL1RAP ADD3 TUSC3 CRLF2 MCL1 HGF HES1 GAS7 LMO2 PEG3 FHIT ARRDC4 OGA TERF2 HERPUD1 PRMT8 H1-4 AUTS2 HIP1 DDIT3 DUSP22 AHR DUSP26 PPFIBP1 MIB1 SH2D5 IL3 DNMT3A ACKR3 MLLT3 ALDH1A1 XKR3 KIT IL1B PLCB4 ASPH RPS6KA2 FLT4 HSP90AB1 POU2AF1 LMO7 FGF9 XPO1 ID4 ELOVL2 EPHA7 PLCB1 FBN2 AKT3 ZBTB16 DLL3 CCND2 MDM2 ARHGEF12 IKZF2 BCL9 ADGRA2 INPP5D CCNB3 DGKI PROM1 KANK1 KIAA1549 FLT1 HHEX PLA2G5 LGR5 MSH6 TNF BCL11A TACC2 ETS1 COL6A3 CD44 GAB1 CDKN1A CLTC CEBPE ETV5 SYK CDKN1C MN1 AFF3 FGFR1 SPP1 FZD6 CEBPA PAG1 FOSB BCL11B PRKG2 GATA3 ERG RNF213 PDGFRA LYN TAFA5 ID3 CDH11 KALRN ERBB2 WT1 GSN SOX11 NCOA1
Column: BLOODA_ADV-2022-009179-mmc2.xlsx-Table_S2-Unnamed_3
Caption: Supplemental Tables

Genes (1382): RAD50 H1-3 TRIM24 TLX1 CCK IL2 FGFR1 GDF6 USP5 IL13 ACVR2A TERT SPRY4 CDKN2C NCAM1 MET DICER1 DUSP9 PI4KA NDC80 BAP1 MN1 ZNF24 SSX1 PIM1 RGPD6 FHIT THBS1 DST FBXO11 FRK CTRB2 SH3D19 DDX20 PBRM1 WNT6 EDIL3 KNL1 AHI1 AFF3 RERG PDCD11 HDAC4 CDH11 TENM1 NFKB2 TACC3 NF2 OMD ZRSR2 CALR IRF2BP2 ATP8A2 MSI2 XPA LYN THRAP3 HSPA2 AKR1C3 NFIB MDM4 EPHA5 IL1RAP GBP2 TYMS CXCR4 BAX GTSE1 CKS1B MAP2K2 HSP90AB1 FGFR2 FZD2 LAMP2 HSPA4 PRKCD ZNF703 CDK7 H2AC6 TSHR CEBPD EP400 JAZF1 TEAD1 H2BC12 WNT11 CAD FASLG PRCC DGKZ HOXC13 DLEC1 SEPTIN6 OLIG2 DLL1 SNCG SPTBN1 EGR3 DNM2 CIT ARHGAP26 EPC1 MBTD1 SOX10 SSX4 KMT2C SMAD3 LRP1B TNFRSF17 ABCC3 HRAS POSTN GPR34 ACER1 SRGAP3 MAML1 FANCE TPM3 KCNB1 PDGFD MEF2C KDM2B BCL7A LRRC59 CLTCL1 PCBP1 FGF2 NCOA2 CEBPA TGFBR2 ZFTA PDGFA PLAG1 RELA MMP7 APOD EDNRB ZFYVE19 MYO18A SPRY2 UBE2C BCL9 DCN CDKL5 OFD1 BRCA2 JAG2 SDHAF2 STX5 WNT3 LMBRD1 MAGEE1 KDSR TRAF5 ARHGEF12 ITGA5 FGFR1OP2 CREB1 CDH1 CDKN1C CSF1R HOXA9 TLL2 COL1A1 EGFR MALT1 KDM1A CDC73 PALB2 FOSL1 PER1 NBR1 MAP2K3 IRAG2 CTSA PBX1 CEP85L UTP4 ASPSCR1 TGFB2 CCNB3 HOXA11 DACH2 CPS1 TPR XPC AHRR NFATC2 SBDS ACSBG1 NOS3 MAPK3 BAIAP2L1 STAG2 MRE11 ARHGEF7 CASP8 FBN2 WDR1 USP7 ST6GAL1 SORBS2 CCT6B PDCD1 BMPR1A YPEL5 SHC2 H1-2 RBM15 ROS1 SH3BP1 PSMD2 BRIP1 FOS ERVW-1 HOXA13 RABEP1 SNX29 CRTC3 APC EYA2 RTEL1 NFKBIA ERLIN2 COL9A3 RAP1GDS1 CHST11 RET STAT4 MADD MAGED1 DOT1L PHOX2B IKZF2 PCLO ZC3H7A SRSF2 TLX3 PLEKHM2 GOPC CUX1 STRN MAP3K6 HOXA10 TBX15 LRIG3 FLT3LG MFNG DACH1 PLAT IL1R1 HOXC11 CFAP68 CHL1 CHMP2B FAS MYO1F TPD52L2 JAK2 JUN TNFRSF10B KLK2 PRKAR1A PICALM BIN1 CPNE1 RTN3 VGLL3 FANCD2 RHOA XBP1 BIRC3 FLT1 SGK1 CASP3 MAX PLA2G5 HSP90AA1 SPECC1 TFRC NTF3 EXOSC6 NUP98 DIS3L2 GMPS FLT3 ARID2 PLAU GPHN ROBO2 FH COL6A3 PDE4DIP EPCAM ITPKA MELK PTTG1 PPP2CB IRF1 PTBP1 SLC7A5 MLLT6 CAMK2G ACSL3 HTRA1 SMARCB1 TIRAP PMS1 SP1 PPP3R2 CEP57 KIF5B NGFR IL15 ERCC5 TCF3 EPHB6 CDK1 PPFIBP1 NAPA EZR LRP5 STYK1 LFNG PHF23 IKBKE ARAF RCHY1 NR3C1 RAD52 BCORL1 ERBB2 CNTRL H2BC17 TNC SRRM3 VEGFA SPP1 TSC1 SFPQ OLR1 XPO1 HOXD11 RPS6KA1 NKX2-5 DIRAS3 CD19 ATR BRD1 CD74 GRB10 EPO KIT RUNX1T1 ERBB3 KAT6A PMS2 SERPINE1 RPN1 CPSF6 TFG PTK2B UFC1 GNG4 NSD3 NUP214 LGR5 SEPTIN5 PLCB4 PTPN2 CASP7 MLLT1 CCDC88C NDUFAF1 HOXD13 FGF19 ACE AR CD79B GPC3 ALDOC LTBP1 HSPA1B IDH2 CNBP WNT10B CAMK2B FANCC EWSR1 LRRC37B SMARCA5 CSNK2A1 CDKN2D CIITA MAP2K7 MTOR NPM1 MUTYH PPM1D CREBBP CRLF2 TCTA KAT6B NUMA1 FANCI TERF2 PHF1 SCN8A PAG1 ZIM2 EPHA3 IKZF1 WWTR1 TERF1 RNF213 FCGBP RYR3 KMT2A ZNF384 GATA2 NDRG1 KLHL6 BCL2L2 INPP5D ETV1 BAZ2A TTK PRDM7 MAPK9 SFRP4 CBFB AKAP12 GAS7 AURKA SMAP1 ECT2L MYCL CCNA2 AUTS2 PLCB1 RTL8B CTNNB1 LYL1 ITGB3 FEV MAPRE1 ZMYND11 IRS1 POT1 NPM2 MRTFB LPP BCL2L1 CEP170B BTBD18 SPEN ERCC2 HDAC2 WRN CYLD NOTCH2 TNFRSF6B NUTM2D CENPF CRTC1 LMO2 PTK2 ARID1A PLCG1 EBF1 WSB1 H2BC11 TET1 RB1 NFKB1 PHF6 IL1B P2RY8 NCOA4 RPL22 GAB1 CDK2 WNT5B MLH1 TET2 ZC3H7B SETD7 MLLT10 CAMK2A KDM6A DPYD MAP2K4 PPFIA2 OLIG1 CDK5RAP2 FGF3 VEGFC PRKCB PRDM16 CD28 GRIN2B LMO1 ATRNL1 NR6A1 HGF ELF4 BRWD3 ERBB4 CDK8 FBXO31 CHEK1 GRHPR NAB2 MLLT3 WIF1 NTRK1 LHX2 PAX7 NOTCH1 HMGA1 PDK1 FOXO1 IL13RA2 ALDH1A1 DDX39B LCP1 ETV5 TMEM127 TFEB AURKB BLM ACVR1B PIK3CB EGR2 GRIN2A ETS2 WNT2B MAP2K1 CAV1 ASMTL NCOR2 MYC PSIP1 CAMTA1 NUTM2B ELP2 PAX5 NIPBL NRAS CTCF ETV6 LPAR1 RAD51C WNT4 FGF8 IDH1 TBL1XR1 ICAM1 ZMYM2 EPHB1 CYP1B1 CCNG1 DUSP26 BRD4 MIB1 HEY1 IL21R USP6 SSBP2 GRM3 POU2AF1 DLL4 TMPRSS2 FANCM DPM1 MNAT1 NUTM1 TIAM1 FZD6 ADGRA2 REEP3 DDIT3 HIPK2 DAB2IP AKT3 TGFB3 CD70 CDX2 CEBPB CARMIL2 YAP1 GLI1 SLC66A3 BIVM-ERCC5 NCKIPSD PTEN PPP2R1A ERG FGF4 IL3 CDK6 CIC PAK1 STAT1 NCOA1 HSPA5 FLYWCH1 FLT4 HNRNPA2B1 DDR2 MNX1 FUS CD44 LNP1 CDC14B CNTN1 MATK NKX2-1 BRSK1 ABI1 ACVR1C COL11A1 GATA3 LPXN LAMA1 TRAF2 GNAS NGF SH3GL2 MAP3K14 HAS2 ACKR3 EML4 BRAF LRRK2 IGFBP2 DDX6 ASPH AXL ZNF331 SNW1 FCRL4 SHC1 MLF1 DAXX ROBO1 STAT5A ESR1 TAL2 CMKLR1 IFRD1 CTLA4 TMEM230 MAP3K1 EXT2 SQSTM1 LGALS3 H2AX RAD51B FGFR4 LMO7 FHL2 PIK3CA RREB1 ATL1 ANGPT1 SOX2 MSH2 PPARG ZMYM3 H4C9 RNF43 NDE1 BACH1 HLF CCND2 DOCK1 TYK2 TACC1 AXIN1 TENT5C CDC42 NFATC1 CLP1 FGF9 ATF3 PRMT8 RCOR1 NF1 TP63 PCNA PROM1 TCF12 NONO WNT7B RAD21 RAD51 PAK5 SUZ12 SEC31A WNT8B ASXL1 TEC RAC1 MAPK1 KLF4 NCSTN GRM1 TPO HDAC7 SIN3A TACC2 BCL10 LIFR TFE3 FOXO4 STK11 CD58 AFDN SRSF3 SLCO1B3 RANBP17 IKZF3 GSTT1 RBM6 FOSB SET PML CACNA2D3 STAT6 PRKCG ADGRG7 SSX4B POLR2H IRF8 CDKN2A TOP1 NOTCH4 SETBP1 MEAF6 ABLIM1 RELN GHR ID1 SOS1 TAFA2 SOCS1 LINGO2 TEAD3 PPP3CC GOLGA5 NSD1 RUNX1 FNBP1 WDR70 MTCP1 PPP1CB CAPRIN1 EP300 WDR90 KIAA1549 ATP1B4 HERPUD1 RARA FGFR3 BTLA TOP2B SDHB INPP5A TP73 RALGDS FLNA BTK FGF10 BCL11B MDC1 CSNK1G2 MLLT11 INPP4B LCK DUSP22 BCL11A ELOVL2 COG5 HMGA2 CD8A IGF1 YWHAE MCL1 DNM3 RUNX2 PTCRA CXCL8 CCL2 EZH2 WASF2 SORT1 SFRP2 KEAP1 ADM SH3GL1 GSN SDHA SGPP2 EPHA2 RASAL1 AGR3 GRID1 BARD1 EIF4A2 BCL2L2-PABPN1 HDAC6 ARFRP1 MAP2K5 CBFA2T3 EEFSEC KTN1 PTGS2 ITK ATIC BCL2A1 PDGFRB ZIC2 FOXL2 SLC1A2 SMAD2 PDGFB PRRX2 TCEA1 WDR18 MAP3K7 IL12RB2 PAK3 EGF DGKB DKK4 SOX11 LHX4 FANCA ERCC3 PPP1R13B BKGD NTRK2 BRD3 ACSL6 HIF1A HSPA1A CDK4 MAFB BHLHE22 ABL2 ANKRD28 PCSK7 CD22 ZNF217 TFPT PFDN5 CRADD DUSP2 HEPH MAPK8 ETS1 TRIM33 CD274 WNT16 TOP2A ALDH2 SHTN1 CDX1 HES5 CRKL NR4A3 NEDD4 DMRTA2 SYK TRIM27 CTDSP2 MITF HIPK1 HDAC1 FUT1 RANBP2 PKM TP53 IL7R CBLC ITGAV GIT2 FAF1 MSH6 IL2RA COL3A1 EYA1 CSF3 CDC50A FANCB BICC1 TRPS1 EXT1 RGPD5 RHOH CKB MAPK8IP2 AKT1 FGF1 GATA1 WWOX GSK3B ATF1 TNF ITGA7 NUP107 POLD4 MAF CREB3L1 BRCA1 MACROD1 H3C2 KANK1 PASK CHIC2 LAMA5 KPNB1 CCND1 JAK3 KMT2D MAML2 FOXO3 PAPPA MIPOL1 FEN1 ITGA8 PPP3CA NSD2 ALK ZBTB16 ARIH2 ELL GTF2I COL1A2 ZFP64 SLX4 FRYL ARRDC4 SMAD6 SDHD RRM1 PRKDC DRC9 KDM5C NBN PSD3 FIP1L1 OGA KSR1 RAF1 HNF1A TP53BP1 CNOT2 RRM2B BMP4 AHR MYBL1 SDC4 COX6C EMSY CEBPE TEAD4 STIL KDM5A DNMT3A PRICKLE1 SPOP KDR H2AC16 SF3B1 TFDP1 MECOM MDH1 E2F1 FRMPD4 IGFBP3 LEF1 SERPINF1 PTPRK FLNC CDK12 PHB1 CCNE1 FGF13 NTRK3 RASGEF1A SMARCA1 EGR4 DGKI SP3 HOXA3 CANT1 SRF PRRX1 CTRB1 PDGFRA CBLB RGS7 ELN RPA3 TNFRSF11A BCL2 TUSC3 DTX1 CENPU BIRC6 CXXC4 BORCS8-MEF2B PTPRA ANLN PLA2G2A UBE2B EED RASGRP1 AIP MEF2D NCOA3 IKBKB MSH3 DEK ERCC4 BTG2 MYCN TRIP11 SOCS3 PRKG2 BCAS4 PAX8 TAF1 MRTFA CARM1 FRS2 KRAS H2AC11 RPS21 XIAP BCL3 GLI3 MYB MKI67 PC CACNA1G YTHDF2 CEP43 ELK4 WDCP CBL WDFY3 RASGRF1 ZNF687 PTK7 DMRT1 LHFPL6 SMARCA4 CCND3 ATM PAX3 GNA13 IL6 POM121 CYFIP2 WNT10A NOD1 MYH9 ARHGAP20 PCM1 CD79A PTPRO PTCH1 VCAM1 POMGNT1 RPTOR MMP9 HMGB1 PRKACG SUFU ADD3 HIP1 RMI2 PIK3CG PTPN6 TAOK1 ZNF521 SS18 PTPA RAC2 PEG3 MYD88 PPP3R1 U2AF2 GFAP TGFBR3 CDC14A SIK3 AKAP9 ERC1 CLTA KMT2B POFUT1 MGMT WEE1 TNFAIP3 CDKN2B GANAB RASGRF2 SLC34A2 TCL1A HUWE1 C2CD2L ARNT DCLK2 EML1 TSC2 NT5C2 CHN1 FLI1 SS18L1 CTNNA1 RAD51D NAV3 LASP1 GRB2 TMT1B TRHDE SARNP FGF14 MYH11 SRC BCAS3 EIF4E NTF4 SOD2 PLPP3 RPN2 PRKACA NOTCH3 SUV39H2 DNM1 CD36 BCOR CCN6 PRF1 ZFPM2 CHEK2 ID4 DNMT1 JARID2 ID3 TNFRSF10D PATZ1 GNAQ SIRT1 GOSR1 DNAJB1 BACH2 APH1A GADD45B MEF2B FGF23 PTPN11 CDK9 VTI1A SNAPC3 LRPPRC LOX CTNND2 PPP3CB TPM4 MUC1 WT1 DDX5 CDKN1A SKP2 AK5 LEFTY2 TFAP2A DDB2 PTPRR CDC25C MEN1 SDHC IFNG PRG2 HHEX STAT3 SMAD4 ETV4 CHUK CAPZB YY1AP1 CCDC6 MBNL1 APLP2 FANCG METTL18 AKT2 DDX3X RHOD KLK7 PAK6 FSTL3 FZD3 ENPP2 NACA PPP2R2B TAF15 FZD10 CCDC28A AK2 THADA VHL PRKCA KIAA0232 BTG1 PDCD1LG2 SYP EPOR TAFA5 ATRX ERCC1 CARS1 RPS6KA2 IRS2 RHBDF2 CIP2A PIMREG USP16 PRSS8 ZNF585B AFF1 CCAR2 SMC1A TEAD2 CHD2 CHCHD7 TRAF3 SERP2 GID4 ASTN2 PPP2R1B COMMD1 FOXP1 PPARGC1A PRDM1 SEPTIN9 MTUS2 NIN TLR4 GAS1 FANCD2OS PRMT1 XKR3 GNA11 KDM4C LRRC7 IBSP FZD7 IRS4 MED12 MAP2 NFE2L2 U2AF1 NEURL1 RAC3 MDM2 ABL1 BCR STAT5B H2AC17 MB21D2 TNFRSF14 CARD11 H1-4 CDC25A CLTC RCSD1 RICTOR DKK2 PPP1R13L UFM1 INPP4A FANCF BAG4 HDAC5 SSX2 TGFBI RECQL4 DTX4 MAP2K6 NODAL ATG5 CYP2C19 TAL1 CDKN1B PAFAH1B2 FBXW7 CCNB1IP1 NUTM2A SNX9 PSEN1 MSN SPTAN1 H3C12 SOCS2 BUB1B PIK3CD ZNF444 DKK1 AMER1 GNA12 BCL6 PLCG2 KALRN CREB3L2 GNAI1 PPP4C EPHA7 SMC3 PIK3R1 CILK1 DDX10 KAT2B FANCL SMO CACNA1F HOOK3 AMH EPS15 RPS6KA3 AHCYL1 NUP93 AFF4 ZNF207 XRCC6 AKAP6 IGF1R S1PR2 CSF1 H3-3A GABRG2 SETD2 EGR1 VEGFD BDNF INHBA USP42 EPHA10 GATA6 SULF1 HECW1 PIK3R2 DLL3 ZMIZ1 ERCC6 SH2D5 MPL FGF6 CSF3R HDAC3 POLD1 JAK1 MAD2L1 HES1 GOT1 SLC45A3 CHD6 FLCN ACACA SUGP2 FZD8 POU5F1 IRF4 TCF7L2 TTL ATG13 HOXD9
Column: BLOODA_ADV-2022-009179-mmc2.xlsx-Table_S2-Unnamed_4
Caption: Supplemental Tables

Genes (707): CHL1 CD79B ASPH AHI1 LIFR RMI2 HOXA9 ZNF585B VCAM1 BRCA2 AKR1C3 GNG4 FANCA PC NBR1 PDGFD H2BC17 CD19 RNF43 LNP1 GTSE1 METTL18 SLC45A3 SNAPC3 FSTL3 OFD1 MSI2 PDCD1LG2 TOP2A BCL6 STYK1 MYBL1 PPP2R2B GPHN SPRY2 FLCN CDK1 DLL3 ZMYND11 TRAF5 SOCS3 KNL1 PLAU FOXO1 NIN TEAD4 MEF2C KALRN PPARG SORBS2 NR6A1 SRC GAB1 FGFR4 CYLD IL1RAP SH3BP1 PPFIBP1 CACNA1F AKAP12 MAP3K6 CASP8 RASGRP1 PLAG1 CDKN1A NR4A3 CDKN2C CIT CILK1 TPM4 ID3 SERPINE1 AFF3 CDKN1B INHBA CEBPB CENPU IKBKE P2RY8 NUTM2A POU5F1 RASGRF2 ESR1 IL2RA SHTN1 H2AX BRSK1 VEGFA EPHA3 EPHA7 MTUS2 ALDH1A1 HEY1 NUTM2D SEPTIN5 MYC SERPINF1 FUT1 APOD PLCB1 TCL1A TACC2 ELN SOCS1 CLTCL1 TGFBR2 PRKCA CDKN2B DNM1 NOTCH1 ALDH2 WT1 NFIB DLEC1 MAFB PHF23 MUC1 NGFR RGPD6 PRICKLE1 FANCM TOP2B H2BC11 KDM6A DRC9 EML1 LMO7 FZD6 WNT10A MAGEE1 PRG2 BCORL1 BCL3 RAC3 LYL1 TEC ACKR3 GAS1 BIN1 SETBP1 CD58 TEAD2 ETS1 HIP1 IFRD1 ATG9B IL1R1 IRF1 CD274 COL1A1 GSN AKT3 TP63 CD28 SNX29 EPOR HSPA2 ADM PROM1 ERBB3 EPHB1 SFRP2 IRF8 LCP1 TGFBI PRF1 ICAM1 PAX5 BORCS8-MEF2B RARA IKZF3 RAD51 GRB10 EML4 ELOVL2 PEG3 EZH2 GHR FGFR2 NEURL1 NFKB2 RET JAZF1 NAV3 H4C9 PML TNFRSF10D DACH1 REEP3 ITPKA TERF2 DPYD MGMT RPS6KA3 RPA3 JUN PDGFRB DCLK2 FZD3 LPP ZFPM2 GOPC NCOA4 CEBPD FZD7 AKAP6 ACVR1B DTX1 PRKACA AXL MAML2 CD8A DNM3 MATK ADGRA2 CREB3L2 ACVR2A AR ID4 IGFBP3 PAX8 NOD1 MLF1 BCL2A1 ETV6 FOSB CENPF GBP2 CRADD IL15 GPC3 IL7R ZBTB16 TFAP2A ITGB3 MCL1 MLLT11 RUNX2 LYN ATF3 PTTG1 NDUFAF1 CD79A LGALS3 CHCHD7 FASLG NCAM1 SUV39H2 PHF1 MRTFB POLD4 ANLN CPS1 CCND1 SGK1 NDRG1 FLNC LHX2 WNT10B LPAR1 CD44 TNFAIP3 SORT1 ACE PCLO BTLA SPP1 ACSL6 BACH1 CMKLR1 SS18L1 DDIT3 LHFPL6 EDNRB FANCD2 RPS6KA1 IRS1 TRIP11 CDH11 CNTRL CCT6B H3C2 EBF1 RICTOR TUSC3 FLI1 CXCR4 FGF13 RHBDF2 ELF4 PDE4DIP LFNG TIRAP PRKCG YAP1 DUSP26 TMT1B IFNG FZD8 FANCF CCL2 CARMIL2 GADD45B SCN8A E2F1 CTLA4 ZNF521 MIPOL1 FEN1 FBXW7 CXCL8 CDKN2A MAP2 PRDM1 EPHB6 NTRK1 TAFA2 SETD7 PIM1 SDHD NAB2 TGFBR3 DCN ITGA7 WDR90 PAG1 CARD11 CD70 ATRNL1 WDCP WWTR1 SBDS FHIT PLCG2 GATA3 NFKBIA MELK TNFRSF11A BCL9 ABLIM1 ETV4 LAMA5 PPP1R13L CAV1 CBLB H1-4 SOD2 IL6 KLK2 MBNL1 CSF1 ADD3 FLT3 BCAS4 FHL2 ERG RHOD ABCC3 ARHGEF7 SGPP2 FOS LEF1 ZNF444 ACVR1C H3C12 AHRR LCK SNX9 PTCRA TAFA5 BMPR1A SYP ANGPT1 TGFB2 HHEX IL1B EXT1 ROBO1 KMT2B PDGFRA EGR1 CTSA CFAP68 STAT4 TP73 KIT IDH1 PIK3R1 TCF7L2 MAP3K1 IRF4 GSTT1 IGF1R RANBP17 SMC1A SMO MKI67 FLT1 WNT5B TAL1 BACH2 PCNA MAPK8IP2 ACER1 COL9A3 MMP9 ZNF703 TTK ATIC TAL2 TEAD1 EGF CACNA2D3 FZD2 JARID2 SPRY4 FANCC NOTCH4 KSR1 ERCC6 HECW1 CCND3 NDC80 DTX4 PTGS2 SHC2 ITK TNFRSF17 THBS1 KLF4 HMGA2 TET1 SLC66A3 PBX1 FNBP1 DST POT1 NOS3 PTCH1 FCGR2B HGF EPCAM MYO1F CRLF2 EZR IRS2 MN1 DLL4 APLP2 LTBP1 TNFRSF14 RUNX1T1 HES1 WEE1 YPEL5 ERBB2 CDKN2D ARHGEF12 CYP1B1 ZMIZ1 TGFB3 IL21R BCL2L1 SSBP2 ITGA8 MSH6 HIF1A AURKB PRKG2 CHN1 FGFR1 NFATC2 SPECC1 MAF TRPS1 TFDP1 FGF8 FAS ATP8A2 WASF2 DUSP2 BCL2 BRIP1 MAGED1 TNC AHR CAMK2B DOCK1 HERPUD1 GPR34 CCNA2 FLT3LG PLPP3 MTCP1 CSF3R FBN2 FLT4 ID1 TPO COL6A3 EGR3 TNFRSF10B BMP4 RHOH SH3D19 KIAA1549 FCGBP GATA6 PIMREG BTG1 INPP5A GNAI1 RAD52 TET2 RAD50 SOX11 PPP1R13B FGF9 DDR2 TLL2 MPL WSB1 LPXN COL3A1 CREB3L1 PDGFB ARRDC4 BCL2L2 TENT5C PER1 SDC4 TSHR MAP2K6 WDFY3 JAG2 RYR3 HSPA1B ACSBG1 MET CD36 FANCI SPTBN1 XBP1 MITF IGF1 RASAL1 LRP5 SMAD3 SMAD6 CSF1R TNF TFEB CCNE1 AK5 BIRC3 CEP170B KANK1 PTK7 STIL BRCA1 PTPN6 PTK2 TFRC CDKL5 LOX PRKCB RECQL4 RASGEF1A CCNB3 PTK2B INPP4B CEBPE ACACA CEP85L ITGA5 GNA11 BTG2 FOSL1 CIITA GLI1 UBE2C CDH1 MYB NPM2 PTPRO H1-3 MYH11 GAS7 PLCG1 ATM KAT2B KDM5C DAB2IP CIP2A AMH CBFA2T3 LMO2 GATA2 SEPTIN9 ATL1 NOTCH3 POU2AF1 CKB PDGFA MACROD1 H2AC11 ALDOC TIAM1 OLR1 IGFBP2 ST6GAL1 ASTN2 TYMS PSD3 NFATC1 TENM1 ANKRD28 ETV5 JAK2 ZFTA H2AC17 LGR5 SOCS2 BCL2L2-PABPN1 GATA1 HOXA10 IRAG2 COL1A2 EGR2 EYA1 LRRK2 CAD MDM2 PTPRK H2AC6 NR3C1 ETV1 AUTS2 BAIAP2L1 TACC1 SLC7A5 GNAQ DNMT3A MYCN SMARCA1 ZNF331 CDC14B PAK6 CDC25A BCL7A PDCD1 CIC DLL1 CEBPA EPHA2 RGPD5 FLNA ITGAV SOS1 CDC25C CHEK1 CCND2 CYFIP2 HDAC7 TLR4 S1PR2 FOXO4 CDKN1C JAK3 TCF12 AFDN RAC2 PIK3CG SRGAP3 ETS2 IKZF2 MYCL HLF BCL11B STAT1 MAD2L1 NUTM2B CKS1B PAK1 H2AC16 RCSD1 TEAD3 MLLT3 ENPP2 BUB1B PLCB4 MECOM NEDD4 CDK6 RPS6KA2 FGFR3 IL12RB2 ARHGAP26 DKK1 WNT2B AURKA HSPA1A GLI3 TERT TRAF3 NOTCH2 MAP2K3
Column: BLOODA_ADV-2022-009179-mmc2.xlsx-Table_S2-Unnamed_5
Caption: Supplemental Tables

Genes (41): MEF2D BCR ZNF384 PDGFRB KMT2A TAOK1 TFG NUP214 IKZF1 ABL1 EBF1 UTP6 SPI1 RANBP2 BRCA2 CUX1 ERG PEX1 P2RY8 FLT1 EP300 PAX5 UBE2D3 CUX2 TCF3 KAT6A NCOA3 ERBB4 FOXP1 IKZF2 ETV6 TOP2B PAN3 ZNF521 PPFIBP1 RUNX2 ZNF618 AFF1 EPOR JAK2 RUNX1
Column: BLOODA_ADV-2022-009179-mmc2.xlsx-Table_S4-Unnamed_17
Caption: Supplemental Tables

Genes (48): PDGFRB BBS9 TTC13 MLLT3 PAN3 NF1 EP300 INO80D CRLF2 ABL1 TTC28 PBX1 ZBED3 ETV6 IGH ZCCHC7 AUTS2 NUTM2B GPR19 IKZF2 BCL9 BICD1 CDK6 PTK2 EBF1 ZNF521 DOT1L SMCO2 ADGRG7 RUNX1 CBFA2T2 ZPBP ZNF384 C20orf203 MANSC1 BCR JAK2 PYGO2 MLLT1 PAX5 KMT2A NUTM1 ELN FLT1 KDM5A CBFA2T3 AFF1 TCF3
Column: BLOODA_ADV-2022-009179-mmc2.xlsx-Table_S4-Unnamed_22
Caption: Supplemental Tables

Paper: PMC10320209
